Source: Rummagene, which extracts columns of genes from supplementary tables. Genes are given as human symbols even where the study used another organism, and not in the table's order.

Genes (89): LCN2, CXCL8, HSP90AA1, CCL3, MAPK1, MAPK3, MAPK8, CHUK, GAPDH, JUN, MAP2K3, MEFV, CASP1, HPRT1, MPO, NFKBIA, TICAM2, IRAK1, TLR5, TNFRSF1A, CTSG, NFKB1, NLRP1, ZBP1, AKT1, PSTPIP1, MAP2K1, CXCL1, TNF, MAP3K7, APCS, LYZ, CD14, LTF, FADD, TLR2, IL18, IRF5, LBP, TIRAP, PYCARD, B2M, BPI, NOD2, TICAM1, TOLLIP, SUGT1, PRTN3, SLPI, LY96, IKBKB, RIPK1, MAPK14, IL6, TLR4, NOD1, RELA, IRAK3, CCL5, TRAF6, MAP2K4, CARD6, XIAP, IFNB1, RAC1, PIK3CA, TLR1, IL12A, BIRC3, CARD9, RIPK2, MYD88, DMBT1, IFNA1, NAIP, CRP, IRF7, CAMP, IL12B, CASP8, ACTB, TLR9, CXCL2, SLC11A1, RPLP0, IL1B, NLRP3, NLRC4, TLR6
Column: JCB-123-1817-s006.xlsx-Gene_Table-Unnamed_3; JCB-123-1817-s006.xlsx-Average_Ct-Symbol; JCB-123-1817-s006.xlsx-Average_Delta_Ct-Symbol; JCB-123-1817-s006.xlsx-2_-Avg_Delta_Ct-Symbol; JCB-123-1817-s006.xlsx-Fold_Change-Symbol; and 2 more
Caption: enriched ICs exposed to saline versus UPEC strain CFT073. Out of 84 genes analyzed, 1**2**  Supporting information  Click here for additional data file

Paper: PMC9671826
